Paper: PMC3572980
Gene lists read by software from the paper's tables and supplementary files (Rummagene). Names were converted to human gene symbols, whatever the organism studied; row order is not kept.

Column: pone.0056600.pdf-2-Unnamed_0
Genes (27): ACTC1, SCD, CSRP3, MYH6, DGAT2, TNNC1, MB, COX7A1, CKMT2, CDO1, MYL4, UCP1, AGPAT2, THRSP, MYL7, TCAP, ATP2A2, LEP, ANKRD1, GPD1, NPPA, DDC, SLN, COX6A2, MYL1, PPP1R3C, ACOT11
